Paper: PMC5667988 (part 1 of 4)
Source: Rummagene, which extracts columns of genes from supplementary tables. Genes are given as human symbols even where the study used another organism, and not in the table's order.

Column: oncotarget-08-78642-s004.xlsx-Sheet1-Unnamed_1
Caption: ChIP-Seq evidence (the transcription factors of each gene and intersections can be found in **Supplementary Table 3**)
Genes (164): OSR2, SP5, RCOR2, ZBTB48, ZBTB40, IKZF1, SP7, RUNX1, GABPB1, KLF9, SSRP1, E2F1, KLF16, CTCF, E2F4, HNF4G, GATA4, NR2C2, SIN3A, SUZ12, KLF17, KDM6A, KLF11, MAFG, GTF2A2, NR2F6, TAF7, RERE, ZBTB8A, GATA3, HOMEZ, ZNF639, PLAGL2, MLX, HDAC2, ZNF664, ELF3, RAD21, CHD2, KDM1A, DMAP1, ZNF384, SMAD5, PHF8, ASH2L, PPARG, SMARCA4, CBX1, KAT8, ZBTB20, EBF1, ZNF24, POLR2H, ZBTB26, SLC30A9, ADNP, MAFK, YY1, SOX13, ZNF524, SMARCB1, MTA2, ARID4B, FOXP2, CHD4, ATF4, SOX5, HCFC1, THAP11, HMG20B, ZNF580, RFXANK, MBD1, ZXDB, EGR1, CHD1, SP1, HDAC1, ZNF76, PRDM10, MXD3, ZNF324, EMSY, SMARCA5, CREM, L3MBTL2, ZNF501, ZNF2, NCOR1, DPF2, ESRRA, GATAD2A, SMAD4, KLF6, TAF1, TFDP1, MBD2, ZFHX2, ZEB2, ZNF316, CREB3L1, TGIF2, RELA, SP3, ZBTB7A, DRAP1, SREBF1, RCOR1, ZBTB11, TAL1, ZNF143, CCNT2, GATAD1, HIC1, TBP, ZFP64, SMC3, FOXA3, POLR2A, HBP1, IRF1, ZNF792, NR3C1, BCLAF1, ARID1B, HMGN3, ZNF558, GMEB2, ZGPAT, NR2F1, ATF3, TBL1XR1, BRD4, ZNF207, SMARCE1, ZSCAN29, MAFF, STAT1, MAX, ZNF391, ELK1, ZMYM3, NRF1, KLF13, ZNF511, MXD4, MNT, MXI1, JUND, ZNF48, GATA1, RARA, GABPA, MYC, MAZ, REST, ARNT, NBN, EP300, ZFX, BCOR, SMARCC1, HLF, SUPT5H

Column: oncotarget-08-78642-s004.xlsx-Sheet1-Unnamed_2
Caption: ChIP-Seq evidence (the transcription factors of each gene and intersections can be found in **Supplementary Table 3**)
Genes (164): MAFG, ZFHX2, RFXANK, MAFF, NR2F6, ZNF324, EMSY, PPARG, TBL1XR1, ZNF391, HDAC1, PHF8, ASH2L, CHD1, HNF4G, HMGN3, KLF16, KLF9, HIC1, E2F4, ZNF48, TAF1, OSR2, ZNF207, TAF7, ZSCAN29, RAD21, KLF17, ESRRA, GABPB1, MAX, GATA1, CCNT2, L3MBTL2, MXD3, PRDM10, SMC3, ZNF2, DPF2, KDM6A, GATAD2A, ZBTB48, TAL1, ELK1, ZNF558, STAT1, MXD4, SUZ12, RUNX1, POFUT1, TGIF2, NBN, ZNF384, ZNF792, NCOR1, GATA4, FOXA3, HDAC2, RCOR1, MAFK, HBP1, MLX, RARA, NR3C1, KLF11, ZNF501, SOX13, SMAD5, HCFC1, SMAD4, SMARCA4, SP5, KLF13, SSRP1, EP300, ADNP, KAT8, ZGPAT, GTF2A2, CREM, ATF3, JUND, GATAD1, ZBTB20, MAZ, ZNF143, RERE, IKZF1, GABPA, DMAP1, REST, ATF4, DRAP1, ZBTB26, CREB3L1, KLF6, SMARCB1, SP1, ZXDB, ZNF580, ZMYM3, E2F1, ARID4B, EBF1, CBX1, POLR2H, SMARCE1, SOX5, KDM1A, EGR1, SMARCC1, ELF3, MTA2, SMARCA5, NR2C2, CHD4, MXI1, NR2F1, ZBTB11, POLR2A, ARID1B, MBD2, SLC30A9, SP3, ZNF316, GMEB2, RELA, GATA3, ZNF511, ZFP64, SUPT5H, ZNF524, HMG20B, BCOR, ZEB2, THAP11, SIN3A, ZBTB40, TBP, NRF1, ZNF639, BRD4, ZNF76, HOMEZ, ZNF24, MBD1, HLF, ARNT, ZBTB8A, SREBF1, CHD2, BCLAF1, SP7, RCOR2, YY1, CTCF, MYC, TFDP1, ZNF664, IRF1, ZFX, FOXP2, ZBTB7A, MNT

Column: oncotarget-08-78642-s004.xlsx-Sheet1-Unnamed_3
Caption: ChIP-Seq evidence (the transcription factors of each gene and intersections can be found in **Supplementary Table 3**)
Genes (130): SIN3A, ZNF692, ZNF24, ELF3, ZXDB, BCOR, ZGPAT, MYC, HCFC1, SPI1, KLF8, PHF8, ZBTB10, GATAD2A, REST, RAD21, ZHX2, MXD3, SP2, KLF1, EGR1, SREBF1, ZNF518A, GLIS2, ETS2, ZNF48, ZNF366, ZFP3, ZNF639, KIF3B, SMAD4, RFX5, TGIF2, SP5, ZNF341, ELF1, NR2C2, RFX3, ZNF843, PRDM10, PATZ1, SOX5, KLF7, NFIA, TFAP4, ARID4B, RXRB, YY2, MLLT1, KAT8, ETV4, MIER3, KLF17, THRB, ETS1, HDAC1, SMARCC1, RFX1, KDM1A, HBP1, ZNF7, GABPA, IRF1, ZNF324, ZNF792, TBX21, SP1, CEBPA, IKZF1, ZNF207, ZNF384, ZSCAN23, RCOR1, ETV6, ZNF511, MTA2, FOXA3, ZFP69B, ELK1, GABPB1, MIER2, CBX1, NR2F6, MIXL1, ATF1, TRIM28, HMG20B, MAZ, ETV1, YY1, ZBTB40, KLF16, YBX1, SAP130, SP7, WT1, KLF9, RCOR2, EP300, ZKSCAN1, ZNF18, JUND, THAP11, HNF1A, CEBPG, ZHX1, FOS, ZNF580, IRF2, CEBPB, INSM2, STAT1, SRF, GTF2F1, SIN3B, BMI1, SP3, TARDBP, MYNN, GLIS1, CREM, POLR2A, ZMYM3, MXI1, SOX13, ZNF76, GATAD1, ZNF664, DMAP1, ZBTB7A

Column: oncotarget-08-78642-s004.xlsx-Sheet1-Unnamed_4
Caption: ChIP-Seq evidence (the transcription factors of each gene and intersections can be found in **Supplementary Table 3**)
Genes (255): HDAC1, SIN3A, ARID4B, SP7, CBX1, KDM1A, GTF2F1, JUN, NCOR1, RERE, TEAD2, BCL6, ZNF580, KLF13, ZNF652, TEAD4, MBD2, RCOR2, RARA, ZNF48, ELK1, IKZF1, CBX3, ZKSCAN8, HNF1A, DMAP1, MAZ, TFAP4, MTA2, ETV6, DNMT1, ZNF175, TGIF2, ZBTB40, IRF2, TRIM28, THRB, SMAD5, CTCF, ZBTB7A, ZNF644, CEBPG, SUZ12, INSM2, ZFP64, KLF11, HDGF, MAX, MYB, ZBTB33, SLC30A9, CHD2, MAFF, SSRP1, ZNF792, EGR2, ELF3, SREBF1, TFDP1, ZNF785, REST, MIER2, GABPA, SPI1, NR2F2, ZBED1, SIX5, SP5, MXI1, GATA4, SRF, TBP, EED, ZBTB48, ETV1, ZSCAN16, ZEB1, YY2, ZNF518A, SAP130, FOXA3, ZNF101, TCF7L2, CREM, STAT2, DEK, TSHZ1, KLF1, ZNF207, STAT3, WRNIP1, PATZ1, GMEB2, POLR2H, HIC1, KLF16, WT1, ZSCAN29, HINFP, ASXL1, ZHX1, NR2F6, GATAD1, PPARG, KLF7, MLLT1, BCL11A, PRDM1, ZNF639, ZSCAN23, BRCA1, NFE2, MBD1, RFXANK, MNT, SUPT5H, ZNF501, DIDO1, HOMEZ, TARDBP, ZNF384, THAP11, RCOR1, DNMT3B, NR3C1, ZBTB1, TAF7, ADNP, GABPB1, KLF8, EGR1, PRDM10, NFXL1, SOX13, MLX, NFIA, ZBTB26, ZBTB8A, ARNT, YY1, SP2, ZFHX2, IRF1, ZBTB2, FOXP2, ZNF362, ETV4, RXRB, CCNT2, TRIM22, E2F1, SOX5, BMI1, CTBP1, TBL1XR1, RFX5, TEAD1, HHEX, CREB1, CTBP2, ZMYM3, ATF3, RAD21, CHD1, CEBPB, ELF1, KDM6A, KLF6, ZHX2, ZNF740, ZNF600, CBFB, HDAC8, KLF17, ZNF692, SMARCC1, SMARCE1, ZXDB, ATF1, DEAF1, PPARGC1A, ZGPAT, RELA, SMAD4, PKNOX1, SREBF2, MIER3, NR2F1, CREB3L1, ZNF341, HMBOX1, SP3, GLIS2, ELK4, ZNF18, NRF1, ZSCAN9, NFYC, SP1, ZNF324, POLR2A, ETS1, ZBTB11, STAT1, SMARCA4, PHF8, GLIS1, BCOR, HLF, HNF4A, JUND, MXD4, TAF1, ZFP37, BHLHE40, KAT8, GATAD2A, ZNF407, SCRT2, ZEB2, KDM4B, ZNF511, ZBTB20, HNF4G, MYC, TBX21, MXD3, RFX1, NBN, RNF2, ZNF843, ZFX, KLF9, ZNF24, NR2C2, ZNF143, ZNF76, RUNX1, DRAP1, ID3, TEAD3, EP300, SMARCA5, ZIC2, HDAC2, TCF7, HCFC1, SIN3B, ZBTB10, SMARCB1, ESRRA, JUNB, ZNF138, ZNF391, NR4A1

Column: oncotarget-08-78642-s004.xlsx-Sheet4-The_intersection_transcription_factors_within_promoters_of_5_genes_and_their_co-expression_with_POFUT1_Pearson_Score
Caption: ChIP-Seq evidence (the transcription factors of each gene and intersections can be found in **Supplementary Table 3**)
Genes (60): JUND, MYC, ZNF207, SMARCC1, ZBTB40, ZNF324, IRF1, SP7, FOXA3, SIN3A, ELF3, PHF8, GABPA, IKZF1, KLF16, ARID4B, NR2F6, SP5, ZBTB7A, KDM1A, ZNF24, BCOR, ZNF511, SP3, ELK1, ZNF639, SOX13, NR2C2, DMAP1, POLR2A, ZGPAT, CBX1, ZNF48, RCOR1, GATAD1, THAP11, MXD3, GATAD2A, ZNF580, KAT8, MTA2, ZNF792, ZXDB, PRDM10, SP1, KLF17, ZNF76, HDAC1, SOX5, REST, RCOR2, KLF9, YY1, EP300, GABPB1, HCFC1, MXI1, MAZ, CREM, TGIF2

Column: oncotarget-08-78642-s004.xlsx-Sheet5-elements
Caption: ChIP-Seq evidence (the transcription factors of each gene and intersections can be found in **Supplementary Table 3**)
Genes (337): GFI1B, MTA2, TRIM28, CHD4, PATZ1, GATA4, THAP11, ESRRA, NR2F2, SREBF2, ATF2, ZBED1, ZNF592, ZNF76, INSM2, MXD4, PPARGC1A, KLF6, KDM4B, RAD21, ZNF639, DNMT3B, NFXL1, ZNF48, SP1, JUND, RUNX1, ZKSCAN8, POLR2A, ZBTB33, KLF17, SMC3, TCF7L2, ZNF263, CBX1, HNF4G, ZBTB10, EGR1, KLF1, ETS1, CREB3L1, SP3, ZNF316, HNF1A, ZGPAT, YBX1, TBL1XR1, SREBF1, CREB3, GATA1, IRF2, ZBTB26, RFX5, ELK1, TEAD4, SCRT1, ELF3, BACH1, KDM1A, BCL6, GTF2F1, SP2, SP7, ELF1, TARDBP, FOXK2, ZXDB, HDAC1, ZBTB8A, KLF11, EGR2, SSRP1, USF1, MAFK, SIN3A, THRB, SIX4, RARA, ZMYM3, ARNT, CBFB, HMGN3, ZNF384, CTCF, ZSCAN23, CUX1, NBN, MTA1, MEF2D, WT1, NFE2L2, SMAD5, NRF1, YY1, RNF2, MBD2, CEBPA, TAF7, MAZ, ZNF2, ZBTB48, ZFP37, KLF9, L3MBTL2, PKNOX1, HIC1, E2F1, ZNF580, SMARCA5, ETV4, ZBTB2, SP5, ZBTB40, ZBTB7A, ZNF18, MAFG, PPARG, SIX5, ZNF740, GATAD2A, RXRB, POLR2H, OVOL3, EMSY, ZFP69B, YY2, GTF2A2, FOXP2, CHD1, TBX21, ZSCAN9, TSHZ1, STAT3, ZBTB11, ZNF391, SUZ12, ZNF138, RERE, REST, ADNP, CEBPB, GATA2, TFE3, ZNF843, TCF7, MIER2, BHLHE40, HDAC2, ZSCAN16, SAP130, ZNF175, ZKSCAN1, ZNF785, ZNF518A, MXD3, USF2, TEAD3, EED, TRIM22, PRDM1, GABPA, EP300, ZNF501, TEAD2, KDM6A, SCRT2, NR2C2, SOX5, RCOR2, BRD4, ZNF146, SMARCB1, MXI1, NFIA, ATF1, ZNF652, ZNF623, ZFP3, ZNF207, ZNF610, HDGF, ARID4B, ARID1B, SOX13, GABPB1, SIN3B, RFX3, TFDP1, KLF13, ZFP64, E2F4, HBP1, SLC30A9, FOXA3, ZNF341, ATF4, HLF, ZFHX2, DPF2, ZNF407, GLIS2, STAT2, TRIM24, BCOR, DIDO1, ZNF324, GMEB2, KLF7, ZNF547, CHAMP1, CBX5, ZHX2, MYNN, DEK, ASH2L, DMAP1, MBD1, CTBP2, JUNB, ZNF101, DRAP1, ATF3, NFRKB, ZSCAN29, ID3, KAT8, CCNT2, HNF4A, RFXANK, UBTF, BCLAF1, MYB, ZNF7, ETV1, NR2F6, NCOA1, BRCA1, ELK4, BCL11A, ZNF687, HHEX, ZBTB1, ZNF366, ZZZ3, PHF8, KDM5A, ETV6, ZNF83, ZEB1, ZFX, CHD2, ZNF558, RCOR1, NR3C1, ZNF239, BMI1, NR4A1, TBP, RFX1, ZIC2, TEAD1, RAD51, ZHX1, NFE2, MGA, MLLT1, JUN, OSR2, TAF1, FOS, ZNF692, HCFC1, KLF16, WRNIP1, DDX20, IRF1, YBX3, MIXL1, ZBTB20, ZNF600, HMBOX1, GATA3, STAT1, HOMEZ, PRDM10, ZNF318, HDAC8, MNT, CREM, SRF, DNMT1, SMARCE1, HMG20B, HINFP, NCOR1, ZNF264, IKZF1, TAL1, DEAF1, RELA, NR2F1, SMARCA4, ZNF143, ZNF792, ZNF524, SMARCC1, CBX3, ZNF280D, ZNF644, MAFF, MITF, MIER3, ZEB2, ZSCAN18, ZNF24, MLX, CTBP1, TFAP4, EBF1, TGIF2, NFYC, ETS2, CEBPG, ZNF362, ZNF664, GATAD1, SMAD4, KLF8, ZNF511, GLIS1, SUPT5H, ZSCAN5A, MYC, ZNF302, CREB1, SPI1, MAX

Column: oncotarget-08-78642-s009.xlsx-Sheet1-Unnamed_4
Caption: enrichment analysis for each of the 6 genes.The gene-set of each gene (Pearson CorrelationCoefficient≥0.2, **Supplementary Table 8**)
Genes (2453): GAB1, ANAPC1, LRRC75B, CRAMP1, RNLS, INPP5J, ZNF773, EGFR, SLC12A9, TMEM41A, CXXC4, FGGY, MCF2L, ORC3, MNX1, CEACAM6, SLC2A9, PARD3, CNOT11, SLC20A2, SANBR, SLC5A11, ICE1, MEGF11, RIDA, TRIM73, CST9L, ATP11A, LRRC10, RBM14, DNAJC6, TAX1BP1, ARL11, APOLD1, SOX4, RABEP2, AXIN2, FOXP4, SLC9A8, NEDD4, CLNS1A, TET1, FJX1, EIF3B, SLC39A5, HMGB1, ESRP2, COL9A3, XPO5, ZNF610, GRIN2A, OTULINL, PHF14, TFCP2L1, TMT1A, DIDO1, DUSP8, TARBP1, HERPUD2, ARMC5, ZNF311, TRIM51, MTERF1, EPGN, NEIL1, SH3D19, NCOA5, PKDREJ, RABEPK, ATAD2B, TNFRSF25, APCDD1, EXOSC5, GSK3B, RPL23, ZNF71, STAU1, ARID3B, PLIN2, RRBP1, PELI2, MARVELD2, GPR157, PHF20, EIF2S2, RAPH1, ALG3, ANGPTL5, RPS11, FGFR4, JUND, SLC38A11, NF1, HNF1A, FASTKD4, QTRT2, POGK, AMMECR1L, CC2D2A, ZNF100, EIF4EBP2, WDR59, TCAP, ZNF233, CDH12, SPDYE3, DACH1, ZNF530, CDYL, ZBTB20, PRDM13, CELSR3, AQP7, STK36, QRSL1, GSG1L, MORC2, DZANK1, POLR1B, ANKRD46, ITIH5, COCH, GAL3ST1, CDAN1, IL34, IGDCC4, TBP, DOK4, IZUMO2, CAPN13, CABYR, CES1, NPFFR2, TBC1D5, HS3ST4, IGF2, SMARCC1, TNRC6A, PGPEP1, MECOM, TMPRSS6, NRN1L, PMM2, NBR1, AGT, ZNF134, ZBED8L, FAAP24, UGT2A3, EYA1, BYSL, NUBPL, ARMC2, SELENOP, FHIP1B, TUBB1, UMODL1, CBLL1, NMNAT2, CALML4, FRAT2, WIF1, TMEM147, GATAD2A, TMEM184A, EBLN2, PTCD1, NCBP2, RPL14, KLHL41, EPCAM, MRGPRX3, KCNQ1, PIGU, ZNF334, POLR2C, TRIM68, VWA1, CHD9, DNAJA3, NSUN5, MLLT3, RPLP2, ATG4B, ENTREP2, ZNF577, AK3, SMDT1, MGRN1, VPS13C, ATRN, OXTR, MED13L, ADGRF4, COMT, XRCC1, UBE3D, YWHAG, OR5AS1, LARS2, CSNK1E, LRP6, MARCKS, SMTNL2, DDAH2, STARD13, PRRT2, SYT10, CAPS, CEP63, CLASRP, EARS2, ZNF572, CEP83, ZNF581, DCP1A, PILRB, IPO5, ABCC5, SLC37A4, GOSR1, MBD6, IFNLR1, PMEPA1, UNC5CL, THRB, IFT74, IWS1, EPHB2, RBL1, RNF114, RPUSD3, FASTKD2, FCGRT, SLC5A9, ZNF350, SRC, MIMS2, DNASE1, CHGB, GLCE, ZBTB49, PHC3, FAH, TEX15, PRKACB, GMEB2, SHROOM1, CUL3, PSKH1, BTG2, CORO2A, POLR2I, SLC38A4, YTHDF1, RHOBTB2, ZHX3, RBMS1, LFNG, ZKSCAN4, UBE2C, SOWAHC, PLPP6, RERE, POU5F1, LTV1, FZD3, SNTA1, ZNF234, PKD1L1, ZNF219, CCDC88B, TBC1D4, EEF1G, SLC19A3, RALY, MGA, SERINC3, CHMP4B, THSD1, UNKL, GON4L, ACSF2, MFF, AKR1D1, PLAGL2, RANBP10, KDM4C, FOXE3, DHRS12, TESMIN, ENTPD5, GPLD1, OR8B8, LIN28B, PRKDC, ATAT1, RAPGEF4, UBN1, HTR1E, PHOSPHO2, PPP1R35, ELF2, ZNF689, BRD3, COG5, DLX4, SSBP1, PRR12, COL9A1, FGF18, CCDC89, PPP1R14C, SKIC3, CERK, B3GALT1, BRPF3, CLDN4, BCL11A, USP2, ZCCHC24, ASIC2, F10, ANKRD16, LUZP2, CES2, DCHS1, LEMD3, GSE1, PCDH18, GPSM2, ACSL6, CTSA, PSPH, HRC, EPS8L2, TELO2, NIP7, OXGR1, ZNF738, PF4, PLTP, DNAJC5, SUSD4, PTPRO, SNRPN, NAXD, NR1I2, VPS51, MTCL2, WDR3, TGIF2, LRRC19, AP3B2, ZNF112, OCA2, CKAP2, ARHGAP28, MYOZ3, PDK4, POLR1G, MISP, TTC39A, SEMA5A, IGF1R, ZNF676, FXYD2, POLRMT, CLDN19, RPTOR, ZNF429, HDAC2, ZNF607, FGA, XPOT, SLC34A1, CCL20, ZNRF2, PLA2G12B, JARID2, SCFD2, AIMP2, SQLE, TGFBR2, PIEZO2, NOL10, NRG1, NKD1, MCM8, ASTN1, FGB, OR1D2, RELN, GHR, DGAT2, ARFGAP1, TSHZ1, SENP6, C1QTNF12, GPHRA, NXPE4, TFEB, TRPM6, TRIM52, ZCCHC14, PRDM4, DPEP1, LRRC49, TMEM170B, PRAC1, SNTB2, LRFN2, KCNK5, PCMTD2, TAS2R4, PRDX5, MACC1, PROCR, DTNBP1, PDCD11, UBFD1, STX16, PPM1E, NAALAD2, SLC7A6, SERPINA10, RHOU, ZSWIM3, GBX2, EFCAB3, KNDC1, POLR2D, NANOG, IFT88, PGAP3, CXADR, FOXD2, HNF4A, POR, PDE7A, ADNP, CDH9, AKAP1, FAM234A, DYNC2H1, PDGFRA, STRN4, SEMA6A, EHMT2, ZNF91, IFITM1, CHKA, GLB1, OLFML3, PHKG2, DMTF1, LIX1, FDX2, NXF1, PSG4, CEL, CFTR, TRRAP, GPD1, EXO5, ST6GAL2, SLC13A3, MACROH2A2, ZNF287, MPP7, ZNF552, PRR14, MED4, SLC24A5, CYP20A1, RAG1, SATB2, ZNF696, WDR27, CENATAC, TAS2R10, ZNF398, BMF, SSB, SMARCC2, UBE2R2, PLEKHG4, CHMP4C, OPRK1, CCDC183, TGOLN2, TNFSF11, MAP3K13, LRATD2, BCL2L10, HAAO, CDC16, ZNF44, OTUD6B, CARS2, DHX35, CAMKV, PAK5, ART4, TENT4B, RTEL1, CA3, TRIM13, TEX2, TMEM37, CRLS1, SUGP2, PIWIL4, TRMT61A, MCMDC2, SPINK1, CAB39L, SACK1D, DLGAP4, NAIF1, SLC26A11, PROSER1, CPNE7, SMPD3, ZNF665, ZNF764, CEBPG, TTPAL, NRIP2, MOGAT3, ERCC5, MKLN1, RPL15, PDK2, STK4, CUX2, KIF3C, LSAMP, DNAJC19, PCDH8, DPH2, ZNF529, HHIP, RMND5A, CCNL1, FBXO2, TFCP2, WNT5B, ZNF570, SATB1, FADS6, CCR6, FSTL4, CCDC121, DNAAF5, PLPP1, ASB1, REN, MPHOSPH8, COP1, TRIP6, TRIM17, CGN, POM121, ZNF419, CLDN23, SNCAIP, CCZ1B, EIF2AK1, GATC, BMP5, PAN3, CRYBA1, CHD7, KCTD10, ATP9A, SH3TC1, AGBL2, PAXBP1, HDGF, GRB14, ZNF423, HSPE1, ZSCAN9, RAB11FIP3, PPARGC1B, TET3, RAB40B, KPNA3, KCTD16, ITGA9, IRAK1BP1, MRPS31, TP53RK, SCN4B, CUTA, NOD2, PRPF40A, MYLIP, ACSL5, ARHGAP23, GAR1, TRAPPC9, S1PR5, RABL6, MTMR11, CALN1, SCARA5, SCARB1, RTN4, ASB14, KLHL23, NR1D2, INO80D, MINDY1, DDX28, ZNF318, EEF1D, PLXNA2, SYK, RPS19, DDC, SEC14L4, CHRM3, ZNF563, HFM1, FCSK, GYPB, BTRC, PGBD4, LEFTY1, CMSS1, CDCA7, SERF1A, AADACL2, KBTBD2, RPS20, GGT7, MRPS33, CHERP, STK38, MYL3, ZDHHC23, ABLIM2, DSN1, ZSCAN12, ZNF251, ABCC11, CTNNBL1, ZC3HAV1L, BAZ1B, ZNF585A, RBM12, APOC2, KHK, FOXQ1, ACOX2, TPX2, ZNF830, KBTBD7, ZBTB39, EEF2KMT, SNRNP200, DNMT3B, CMTR1, TFB2M, SNX7, ETV3, HCAR1, TPD52L2, FANCF, PAAF1, SAP130, POLR1H, RFLNA, OR51B4, EML4, GZF1, PLEKHA4, TMPRSS2, CDKN1B, LSM14B, DUSP16, SLC52A2, CPA6, PLA2R1, SCAMP5, METTL13, CLDN6, ABCF1, ZNF331, SAMD13, NDFIP2, CSE1L, MALSU1, RPL7L1, SORBS1, ZNF503, NYNRIN, SLC6A2, MACROD2, NR0B2, FAM117B, ZNF594, ZNF74, KNG1, TOP1, ADCY5, WT1, ZNF85, PEX16, CA4, CDHR1, NUP42, FLRT1, SPDYE1, RALGAPA2, SCN3A, POU5F2, MDC1, ZFP90, POU4F1, TMTC4, MYEF2, ASB13, ATP10B, ANKRD13B, PLCB4, ANKRD10, BMPR2, SALL1, ZNF471, MEST, RNF43, PKLR, SINHCAF, SRPK1, ZNF141, THSD4, OGDHL, PRELID2, NGEF, GTF3C3, CSN1S1, DARS1, KCNMB3, CLASP2, SCRIB, UGT3A2, CEBPA, UNK, SEMA4C, PPP1R9B, KANSL1, CHRNB2, MYH7B, CEACAM8, F7, LARGE2, CUL4A, LACC1, MBD5, DNAJC2, STK40, SMG5, GSS, PVR, TSPAN18, SART1, IL22RA1, GET4, LIPE, ERBB3, TMEM98, PRKAA2, PPP6R3, ZMYM2, LEMD2, TAF4, CSNK2A2, RPS28, NAT2, FAM24B, APPL2, WSCD1, GLS, HP, TSEN2, NOTCH1, RNASET2, ST6GAL1, CCT6A, LUC7L3, TMEM198, MICAL2, CELSR1, NCKAP5, TXNDC9, EIF3G, PTCH1, PLOD3, COG1, USP6NL, DNHD1, MCM9, RIPPLY3, E2F1, MTG2, PPHLN1, PCDH10, ATXN2, ESD, NPAS4, PTPN4, RPN2, ZNF217, USP4, LLGL2, FBXO31, GIPC2, SUN5, HSD11B1L, MARK1, SBNO1, NRXN3, IP6K3, RAB22A, GPALPP1, GABRB1, BRSK2, GRB7, MANSC1, PCK2, SPATA2, FERMT1, APMAP, SPATA25, REV1, SYDE2, FOXF1, RBM26, HMGCS2, LRRC2, ORAI2, GAREM1, ARFGEF2, ZNF704, SLC22A9, SLC22A11, BCL11B, DHRS3, GPR160, DENND1A, NFAT5, TAF2, RPL13, ILDR1, CHP2, SAYSD1, KIF5A, SMO, FTL, KCNH2, LAMC1, EVPL, CASKIN2, PTK7, RBP2, PDE3B, SOSTDC1, FNBP1L, CLDN15, ATP6V1F, LZTS2, EEF2K, TMEM130, RAB3GAP2, PAPLN, PPM1H, STOX1, ZFR, TPRKB, SYMPK, RAB11FIP2, ADAM32, CACNA2D1, UBL3, FAHD1, CLEC3B, TFDP2, NPY5R, CRIPTO, NELFCD, TMEM177, ESRRA, TSC22D1, HNRNPA0, PRXL2A, UGGT2, APBB1, PLCG1, VAV3, GRTP1, UBR3, HAVCR1, MAVS, RPIA, BOP1, SDR42E1, RPL21, SH3BGRL2, SLC25A32, NUFIP1, NDUFAF3, KLF5, PXMP4, COPS6, SYBU, NOL4L, ZNF12, GARIN1A, ARHGAP42, FARP1, NME6, ATP1B3, ADCK5, RPL30, BAG6, LPIN3, SECISBP2, SLC2A4RG, UBXN7, HSPH1, SMG1, NAT9, SV2C, DNMT3A, KDM7A, VPS41, NKAIN3, LARP6, CBFA2T2, CLASP1, PEDS1, SPDYE2, ARHGAP17, PCID2, OBI1, EBPL, ACTL10, ARHGAP45, PSG7, FAAP100, MYO15B, CCNJ, TCF7, RIOK1, ADARB2, TTC38, TNPO2, RNASEH2B, TBX10, FBXO46, RBP4, WSB1, CASQ1, SPACA3, NXPH1, ARL5A, GNG4, ZNF595, KCMF1, KLF7, E2F3, SLC71A2, ZXDC, LHFPL4, RHEB, GOLIM4, B4GALT5, NOP58, RAPGEF5, HIBADH, EPB41L5, ZNF250, ZNF48, VSTM2L, LRRTM4, RETREG1, PRLR, IGSF9, CUX1, EEA1, SLC30A10, MIOS, GCLC, LRRC3B, PURA, GLRA3, AOAH, IYD, CES4A, PPP1R3D, GGCT, GTF2IRD1, SSBP4, GCC1, WNK4, SUSD3, CYP4F2, FZD10, SLX4IP, CBY2, TOMM7, ANGEL1, NPC1L1, IL12A, REPIN1, SOHLH2, RPP21, GPAM, LCMT1, FTO, SDHAF4, HIF3A, TM4SF5, STRIP1, NKIRAS2, BLCAP, ERBIN, CTU1, VENTX, CDH26, CEACAM5, CAMKK2, OLFM4, PUS3, FAM217B, WDR17, GTF3A, COL4A3, ADGRG1, ATR, LCOR, PLEKHA1, TPTE, LNX2, MAPK8IP1, ENPP1, SPECC1L, PUS10, MLH1, RIPPLY2, DBF4B, GRAMD2A, RAB32, LRRC75A, TASP1, FMN2, SALL4, CTDSP2, CEP250, CMTM8, FBXL12, DOK6, NEU4, ENGASE, RNF113B, LGALSL, KANK1, ZNF678, ICA1, RALA, RGS9BP, CDX2, FAM117A, SEMA3A, PIK3R1, SEMA3C, SYCP2, XYLB, ABCC2, PDPR, EPC2, SND1, SPAG1, SRGAP1, MYOM3, LRRC36, ATOH7, CTNND1, SNX27, GTF3C5, CD81, ACAN, GALNT6, TRIM24, ATP7B, PHACTR3, RDH12, GDF11, TMEM87A, DNAJC15, AFTPH, RTF2, ASL, COL21A1, SLC2A12, PIGZ, SLC39A2, PLCB1, HNRNPH3, DDX52, HSPBAP1, ESF1, FRZB, TTC3, HSPB3, CNR1, ZNF681, TTLL4, ZC3H18, ZNF461, WDR73, PURG, NDST4, PIGO, TAF1B, SLC25A27, MYBL2, HIC2, MYBPHL, LAMC3, DAB2, PAQR8, OLFML2A, MAP3K2, NSRP1, CCDC92, HILPDA, CDK20, C2, PUS7, TRPM3, PRELID3B, ING3, ZNF790, SETD6, PIGM, EMID1, HOXD11, SPHK2, GPX2, DNAH14, ZNF606, SPAG16, RPRD1B, MAEL, ELN, LDLRAD3, CDK13, CAMTA1, IRF2BP2, ERF, ARHGAP44, MAP7, PAH, SYNJ2, CBLN1, LGALS14, CIB2, CCDC122, PLAGL1, PDPK1, DEFB1, STON2, ATP6V1C2, ZNF431, RPL37A, BORA, ISX, ZNF404, GPCPD1, ZNF415, CPPED1, CYP2B6, CPN1, DOCK1, WASHC5, CST9, HRCT1, ACAA1, RAPGEF2, PHF3, PLEKHA6, SUZ12, MOCS3, NPEPL1, STX3, ATP5F1E, GRM3, PPP1R2, HOXD10, MIEF1, MEA1, CKMT2, BLOC1S5, RPS27, CPN2, ZNF292, ZFP69B, DNAJC30, REEP1, ZNF235, CYP4A11, SCN8A, SLC39A10, FAM3B, SUPT7L, AARS2, PTPN1, ZNF337, SETMAR, SBF2, KAT6A, STAG3, LTN1, ST14, N4BP2L2, KALRN, QTMAN, ABCF3, DHX8, ZNF256, RMDN2, BICRAL, PRR15, RNF157, MEPCE, CDK5RAP1, YWHAB, BEST3, NMUR1, JUN, RAX2, PALM2AKAP2, TSPAN33, ZGPAT, CDH1, RPS7, MAPKAPK5, HACL1, USP30, MINDY4, NARS2, YAE1, MAPRE3, CNOT10, ZC3H13, CYP4F8, SLC7A5, TMEM176A, TIGD1, KRT23, RPRM, ARIH2, CCDC14, KMT2C, PTP4A3, ESPN, SLC4A1AP, OXR1, PSG6, FBN2, BCL9, KIAA1549, SEMA5B, GAS2L3, EEF1AKMT1, PRKCI, PRDM11, FZD5, NUDT14, CARD14, AZGP1, GABRA4, TMEM243, WASF3, MAPK13, PCMTD1, ZFP3, MTERF4, AGMAT, TRAPPC10, MAT2A, ALKAL2, ZFP36L2, NLE1, SUCLG1, NOL8, ZNF526, ZFAND4, AQP8, AMER3, ARFGEF1, QPRT, ARHGAP39, MAU2, EP300, ARB2A, METAP1D, LAPTM4B, FOXK1, FAM220A, NRG2, PRR15L, LRRIQ3, UNC5D, ABCB1, PEX1, MTIF3, KIF6, ZNF324, PIGT, SLC17A9, CPE, PLEKHG5, TCF7L1, HOGA1, BCS1L, H2AJ, TSPEAR, MROH1, RAB11FIP4, MAPRE1, GALT, TNS3, IFRD1, NTF3, TSSC4, BEND7, PITX2, RNF6, DARS2, XPO4, SERPINA6, CLDN3, ZNF439, SLC7A4, TMEM139, MAP1LC3A, ZNF675, NRXN2, UCKL1, ZNF492, ASCL2, PRMT6, STT3B, MYB, SNRPB2, LRRC4, EPM2AIP1, TAS2R50, PDE8A, NAAA, PTPRT, ECHDC2, ARFRP1, MMP24, ZSCAN18, GAS2, ESRRG, ARID3A, PRSS50, ACTR8, SHISA4, PDCD4, KHDRBS3, NCBP2AS2, SPAG4, DNTTIP1, HCN3, MYO1H, SPATA13, UBAP2, NEGR1, ZNF502, NEK3, ANXA9, TBC1D24, NEDD4L, MRPL45, TTC17, RPP40, ROCK2, USH1C, UTP14C, CXXC5, RNF186, ACR, RNF182, MATN4, PLPBP, QPCT, PARP4, RBMXL2, CEP41, ZSCAN25, DBNDD2, AURKA, TMEM260, ZNF430, PPP1R14D, DNM3, PNISR, EFNA1, POU2F1, CTTNBP2, RPL35A, MAPK14, SOX9, SLCO6A1, ZNF514, PCBP4, PEX7, TTI1, KRIT1, PDZD7, TRIM44, RTP3, AFDN, AMOTL2, NFIX, PARS2, TMEM150A, PRPF6, TOGARAM1, RRP15, TMEM168, DEPTOR, SMOC2, GDPD5, JUP, SSH2, TAL2, MPC2, ZNF528, TOX3, CAMK2N1, UPF1, CHRM2, NEURL2, ZNF212, MYT1L, RBM39, SEC63, CFAP100, MAP4K2, FITM2, DPYSL5, WDR12, GPATCH4, FOXF2, ADCYAP1R1, ZDHHC4, MANBAL, ACSS1, KIF3B, HMGCLL1, PPT2, ACAD9, UNC93A, HOOK1, TAS2R19, FOXP2, ARL10, B3GNT3, ZNF280A, MEX3A, ZNFX1, FHDC1, NIFK, ADRM1, DLX6, TARS2, PAFAH1B3, BIVM, FAT2, SLITRK5, WFDC13, KLHL29, ZNF107, LSM14A, LGALS4, MYO16, ADH4, RPS21, LSM8, HERC2, PAQR5, FMO4, RPRD2, MTURN, PDS5B, SCAND1, DUS1L, SYN3, PEPD, TRAF5, CSTF1, EFCC1, ZNF480, B3GNT8, ABCC4, CYFIP2, ZNF786, VPS54, KCNA2, ZMYND8, DET1, H2AC14, PFDN6, TMEM63A, WIPI2, ZNF629, ZNF479, ASTE1, DHX37, PPRC1, PPP1R16A, DYNLRB1, SEPHS2, WFDC1, CISH, E2F5, NFS1, INSL5, SLC19A2, ZNF426, PLCE1, GREM2, KLHL8, FOXN3, ATP5MC2, WDR46, GGTLC1, SCNN1B, SLC29A1, ZBTB35, SEMA6D, NUP43, PATZ1, COIL, NOP53, TYSND1, PLBD1, NCOA3, SNX4, ID1, SLC12A5, SNX25, CACNA1D, CST3, KTN1, OR7E24, AAR2, IGSF3, WDR74, PIWIL2, HM13, NDE1, FBXW11, LRP11, CCDC137, DPM1, RPL31, ZNF518B, REXO4, TTC14, SSUH2, TBX2, CNTN3, P2RY2, SCAP, RAD54L2, MAP3K20, CDHR2, PEBP4, DRC1, UMPS, RNF44, UCHL3, MAN2A2, GLCCI1, MRE11, POLR2J, DNMBP, CEACAM3, MYO18B, PLPP3, ZNF576, ZFHX3, IGF2R, SCN5A, GGA2, F2RL2, HKDC1, AKAP11, USP54, NLRP11, ZC3H4, IFT57, PDP1, TH, GALNT17, SPIRE2, NAV2, GATD1, PCIF1, ABRACL, DSTYK, TMEM209, PRSS23, BTNL2, ASXL1, PKHD1, CHFR, MYO1A, EPHA1, MAFG, SERINC5, CHODL, COMMD6, FAM111B, SLC35D4, EFNA4, MTHFSD, PALM, PKP3, NDRG3, PRDM2, GTF2F2, DNAJB12, PANK1, SLC25A13, TMEM186, ZNF551, ZNF680, CPAP, SOHLH1, ERGIC3, ZNF708, CPNE9, SUN3, SFT2D3, KCNK17, HPDL, NANP, CHN2, SHPRH, OVGP1, DDX27, ZBTB10, MED30, PIP4P2, TPRN, PTPRD, CAPN10, NFE2L2, PXK, ATP13A3, CPSF4, DDX51, AXIN1, PHYHIPL, IP6K2, TMEM248, KRT15, TMEM223, GATAD1, SUGT1, LSMEM1, FBXO17, CDHR5, ERMARD, ZNF208, POFUT1, SH3YL1, PNLIPRP2, EIF5B, BECN1, TOP1MT, NCOA2, ZNF302, DNMT3L, RGS5, RBBP6, SAP18, FAM110A, CNOT1, USP47, HPS6, ZKSCAN1, ABAT, DCAF13, EIF3F, PDE6A, MTIF2, LGR5, EIF3J, TMEM176B, GARRE1, POLR2F, MPHOSPH10, H3-3A, DOP1A, DYNLRB2, ZBTB38, MON1A, DENND11, MAP3K11, KCNH3, SPRYD7, FNBP1, CUZD1, POLG2, KLC4, VIPR2, BRAT1, TRIM56, AMBRA1, AHCY, ZNF148, OSBP2, RBM12B, USP7, ANKRD9, GALNT11, SLC22A1, RPS3, HSF2BP, PARD6B, CAMK1D, ESPNL, CXCL14, TRMT1, VEGFB, KDM5A, MUC20, MTRF1, VAPB, VEZF1, RASGRF1, AK9, SLC61A1, EPB41L4B, GUCA2A, SLC25A42, LEPROT, ZNF682, KLHL24, NDST3, TMEM44, GLYCTK, ETV4, PBX1, PSG1, ZNF800, MERTK, CHEK2, HELZ, CLCN7, SFXN5, DENND5B, CACNB2, ANKDD1A, THNSL2, BBS10, MICAL1, RECQL5, ZNF782, PCK1, PREP, OSBPL2, ZBTB2, CCZ1, MPST, RBM6, PFDN4, CRCP, HENMT1, MED26, EXOC4, CBL, ZNF525, MICAL3, FNBP4, PPP4R3B, CPNE1, TYW2, PPDPF, TBX4, CCDC142, ELAPOR2, SLC30A2, C2CD2, RAE1, AGK, APLF, ENPP5, GGA3, BBS5, IMMP2L, TSN, CAPN7, PM20D2, PUM2, RLN2, ZNF335, MCUR1, ZNF573, LRRC43, GGH, SLC43A2, NDUFC2, NIT2, PGS1, COG6, TAF1D, CDIP1, SZT2, ROBO2, PFKM, ZMIZ2, TTPA, DNAAF10, DHRS11, PPP1R3B, DAGLA, ZNF133, SVEP1, UTP23, ITFG2, WDR35, GPR35, PRPF3, SYT7, SCT, CTNNA2, NUDT16L1, TBCB, SESN1, EIF3H, RBM42, LRRN1, ZNF117, PLXNB1, MED1, PSME3IP1, ATIC, ZNF142, PC, TMEM97, CNOT4, UBR5, PHF11, VDR, NINL, RHCG, NMT2, SLC7A10, UBOX5, PID1, RB1CC1, KMT2E, MYO7A, AUTS2, PCLO, GRM8, ZNF43, TM9SF4, ZNF253, GFOD2, TYW1B, AP4M1, TRIB3, JDP2, YAP1, TMEM258, CHST13, LRRIQ1, ELF1, TTR, ZPR1, POGZ, PTBP3, OSER1, POU6F2, ASXL2, BAHD1, TBC1D32, DMRT1, PMFBP1, ALG8, SLC25A15, CATSPER2, TACC2, GPRIN2, FHOD3, CASP6, SYT1, HACL2, ERAL1, ANKH, LY75, GDF10, ACOT11, BIN1, LCMT2, NCOA1, FAXDC2, WDR83, ZFP64, AQP12B, ENTPD6, CCDC97, SELENBP1, PLAG1, VWA8, CLSTN2, SRSF12, NPAS2, NDUFAF6, PDE3A, ZNF345, CNNM1, CEP164, CHCHD7, BIRC7, PHACTR2, PDCD2L, CCDC172, CKM, TUFT1, GNL3, TRIM2, TCF3, TSEN54, ZFP28, ORC2, MRPS17, KIDINS220, DDX10, PXYLP1, MAP3K7, INTS1, FABP1, GID8, KHSRP, TMEM259, PDRG1, TRPC4AP, NOD1, ROMO1, TNN, CELF3, NME5, ARL2, CDK19, ETS2, ZNF789, RHPN2, ECPAS, CREB3L3, PSMD7, GPD1L, ANKS3, TDP2, PSG8, TDRKH, SLC39A4, TMEM150C, UBP1, GPATCH1, CCDC146, SLC35F1, SESN3, SHANK2, SEL1L3, CKB, ZSWIM5, EEPD1, POLR3E, CABLES2, HSF1, TRIM9, MRPL9, HGH1, LGI4, COL2A1, CPNE2, ZNF707, KCNH5, INTS6, TMEM8B, ZBED3, PCP4, DICER1, TSC2, ACTR3B, HMBOX1, PCBP1, AGFG1, SS18L2, EREG, CLCN2, MXI1, AFAP1, MYL1, FIS1, SIAH1, TMEM200A, TCFL5, CALML3, SYNE4, FOLR1, SAE1, ZNF254, HSD11B2, TEKT5, ZNRF3, ADAT2, MYRIP, TRMT13, LSM7, USP36, HEATR3, ACSS2, GNGT1, EDNRB, VPS35, CBX1, FABP6, ZBED5, ZNF660, IGF2BP1, HDAC5, ZNF347, DLL3, CYP2D7, GINS1, TINAG, UQCC1, TLE2, SLC38A9, ASGR1, SLC35H1, VAV2, CNNM3, NAT10, PARD3B, CA10, RTKN, MFAP3L, ANKIB1, OXCT2, ACTR5, FBXL18, HIVEP1, LCN12, ADAMTSL2, PIPOX, DAPK2, SULT2A1, ZFP14, ZNF565, ANKRD26, BRD7, AKAP9, CEP72, ADD3, DOCK6, RCN1, KCNC1, BTBD16, CTSH, ITGA8, DAPL1, AP5Z1, PDZK1, KLRG2, SMC3, XYLT1, TM9SF2, CYP2S1, TMEM117, PAXIP1, GLDC, KCNS1, ZSWIM1, NFE2L3, F11, AKAP8L, ACVR2B, ACOX1, ETNK2, KAT2A, DEPDC7, NPY1R, CAMSAP3, ALKBH4, IGF2BP2, USP12, TGFBRAP1, TSPYL4, ARHGEF5, ZNF273, USPL1, PDCD5, AS3MT, NSG1, KIAA1217, ZNF649, DIS3, IHH, CGNL1, KBTBD6, FZD7, OVOL1, SLC22A3, TUBGCP3, EIF1B, SNX21, ZNF486, NCOR2, LBR, GTF2E1, ZFC3H1, ZNF3, GPR19, CERS4, ABCC6, DUSP18, PPFIBP2, ERP27, DDX50, ADGRL3, LRP4, NAA16, PSMA7, SLC35E4, CHD6, ZNF285, FGFR3, NUAK2, WNT11, STK35, LIN7B, PTN, ANO9, USP42, EPDR1, ERBB2, TAC3, PRRC2C, U2SURP, IDI2, TRIO, SNRPC, FZD4, PTCD2, TCF20, RPL37, ZNF154, RRS1, GABRR1, CH25H, TIGD5, WBP4, KCNH6, DNAH8, NECAB3, PROX1, USE1, SLC5A6, ANKS1A, PTPN3, ATG9A, KIAA1958, POLR1F, CBLN2, ASAP1, USP49, ENC1, TMEM192, COQ8A, CAT, ZNF500, H3C1, EDN1, VWC2, PPP1R14A, PGBD5, RBP1, TEAD3, ARAP3, CCDC170, NOTUM, ACKR3, WDR82, FAM171A1, VASH2, LRP1, DCUN1D4, SLC2A8, TG, L3MBTL1, CCKBR, DECR2, LSM5, LRATD1, GUCY2C, PLA2G4F, MSH5, DBI, HIRA, TSC22D2, TOP2B, SLC25A36, SORL1, ZKSCAN7, TOMM34, WDR33, SETDB2, NEU1, SWSAP1, ADCY3, PTGDR2, NEBL, HECA, DHCR7, SLC11A2, KCNIP1, GBGT1, ACOT8, SGK2, BRINP1, NUDT4, FXYD1, GLYATL2, GHDC, SLC26A3, ANKRD27, REPS1, CATSPERQ, CELA2B, SLC26A2, STOX2, PTF1A, PTPRK, AMT, SF1, ZNF549, SLC6A4, NHLRC3, EPB41L1, LMBRD1, COLEC11, TAF10, KLHL3, TMEM120A, PBX2, VIL1, GRHL2, TYRP1, SLC1A7, LDLRAD4, LRRC37A3, ZNF37A, LRFN4, ISG20L2, SULT4A1, FAM153A, PROC, ENAH, PRSS8, STRBP, WNT2B, WFDC10A, ITCH, SFSWAP, ZNF444, RARA, ENPP3, MOCS1, ZNF646, ZNF608, FOXO3, MYC, GLYATL1, ZNF92, TATDN2, SS18L1, CREBZF, ARHGEF10L, ITPKC, LARS1, TBX19, LIMS2, CTSV, FBXO34, NDUFA3, OGA, SMAD7, FBL, DYNC1LI2, FAM222B, LRP1B, ZNF507, ABHD12, DACT2, SPPL3, MPV17L, COMMD7, GPR20, PMS2, SLC2A4, KCNJ14, TMEM181, SCRN1, MFAP4, ZNF582, WDR77, LYRM2, RASL10B, TULP4, PROSER2, CEMP1, SLC23A1, AGAP1, PDZD2, AMACR, COBLL1, RARS2, DENND2C, RBMS3, URI1, AREG, CHPT1, ZNF322, GIGYF1, PDP2, PLEKHH2, LIN7A, KCNA5, MTF2, KIF16B, LIG3, TTC28, DGAT1, FBXO44, ZNF550, NCOA6, ELF3, NDUFAF4, PRKAB1, GNG5, ALKAL1, SYS1, CIBAR1, DGKD, USF3, PBLD, FAM184B, RAB24, MKRN1, ALAD, AGXT, NES, SLC7A1, EPHB1, BZW2, ZNF493, ELOVL5, PDGFD, CLU, AQP11, UPF3A, SUPT20H, HS6ST1, PRAP1, MEP1A, SLC22A5, ZNF558, IQCB1, TAF8, CADPS, ALDH2, TMT1B, CYP2D6, ATXN7, HDAC10, ZNF195, MRPS24, CDK8, SORT1, ZNF566, NELL1, APOBEC2, NANOS3, HSPA12A, NEB, TUG1, LTF, LZTS3, KCNB1, CFHR4, PDCD7, CEP68, NHERF4, MB21D2, GABRA5, POLR1D, NKD2, GP5, ZNF587, AIFM3, COX19, STRA6, MNMIP1, TMEM216, SLC16A5, COL4A4, ZNF99, SHD, SOWAHA, TEPSIN, BCL2L1, RUBCNL, DIO3, EIF6, CRH, CROT, SLC6A6, ZNF462, PPARG, GARNL3, MYT1, EDEM2, PKNOX2, SLC16A9, RNF32, GNAS
